Paper: PMC12572219 (part 2 of 3)
Source: Rummagene, which extracts columns of genes from supplementary tables. Genes are given as human symbols even where the study used another organism, and not in the table's order.

Column: 41598_2025_21754_MOESM3_ESM.xlsx-Table_S4-Unnamed_2; 41598_2025_21754_MOESM3_ESM.xlsx-Table_S6-Unnamed_2
Genes (783): TBK1, TNFRSF10D, IRF1, GRB2, NPPA, TNFRSF19, PSMD3, IRF3, LTB4R2, CD1C, SOS1, NAMPT, PSMD5, POMC, ACVR2A, S100B, PGLYRP2, RBP7, IL17RB, NR2F6, CD22, HLA-DQA2, CCL25, VEGFB, IL10RB, IL17RE, S100A6, KIR2DL4, KIR2DS4, PDF, PROK2, MAP2K1, MAPK3, TNFSF4, FLT4, LCN8, INSR, IREB2, JAK2, RIGI, PSMD8, CXCR6, APOD, PAK6, NR1D1, CD72, KLRC4, LTB, TYROBP, PTPRC, NCR3, SDC2, CD86, CASP3, TNFRSF17, CSRP1, NR3C1, RFX5, IKBKE, ITGB2, HLA-DQA1, HLA-F, ROBO1, IL2RA, VAV2, TNFRSF9, UBR1, PLCG2, HLA-DOB, NENF, BMP6, SEMA6C, OSGIN1, PDGFD, PIK3R5, IFNGR2, IL17RC, APOBEC3G, IFNAR1, PTGER4, F2RL1, IFITM1, FABP3, ICAM1, LCNL1, PAK4, TNFRSF13C, CMTM6, IL32, FAM3C, SEMA4D, ESR2, TXLNA, KIR2DL1, SOCS1, IL7R, SEMA4B, THBS1, IGF2R, IGF1R, CD3D, TNFRSF13B, ULBP2, EIF2AK2, S100A13, TLR4, KIR2DL3, ANXA6, CRLF3, LTBP4, LTB4R, PTGS2, SLPI, RASGRP3, SBDS, S100A1, APOBEC3F, THRA, PTGDR, S100A3, MPL, PTK2, IL6R, PTAFR, HDGF, CRIM1, MAPK8, KIR3DL2, PROC, PPARA, CCL3L3, CBLB, WFIKKN1, CANX, BMPR2, TLR2, FABP6, LEAP2, CMTM8, OGFR, CD4, CCL4L1, VCAM1, DDX17, CHGB, CSK, CMTM1, HCST, NR1H3, FGF2, S100A12, PTPN11, SPP1, ERAP1, CCL5, MPO, GPER1, NR6A1, JAG2, CCL28, MAVS, AKT3, MICA, PTGDS, IL1B, RETN, BIRC5, NFKB1, TEC, SDC4, NGFR, CCL3, CXCR2, PDGFC, RNASE2, IL34, CMTM2, SEMA6B, STAT3, CHUK, LMBR1L, SRC, TGFBR1, LTBR, CHP1, MX2, GNAI1, PRKCA, NCOR2, GRN, SYK, FAM3B, PIK3CA, ILK, UTS2, NUDT6, ITGAL, SEMA5A, CXCL10, GBP2, PPP3R1, BCL10, TK2, ESR1, B2M, IFNL1, HTR3A, TNFSF12, GIPR, IL1RAP, IL18R1, MC1R, IFNGR1, CD40, PLTP, CCR6, PSMD11, HLA-DMB, OPRL1, CXCR5, APOBEC3H, MANF, PPP3CC, CXCR1, NR2C1, HFE, IL12A, RASGRP1, NRP1, SDC3, NR1I3, IL20RB, GMFG, HLA-DRB5, LCP2, TLR1, TSHR, FAM3D, SOD1, PGF, IL15RA, TGFBR3, TLR3, ARRB1, ELANE, LRSAM1, CMTM4, BCL3, DES, PROCR, NFKBIA, FOS, FCGR3A, TNFRSF25, ICAM2, HCK, ACVR1B, NOS2, CD48, FGF9, A2M, PTH2R, RARG, DCK, AKT2, FGFR2, FCGRT, NMB, BMP2, NCR1, IL4R, HSPA1L, ACVR1C, CDC42, NDRG1, LEPR, HSPA8, ANGPTL6, IL16, MMP9, ANGPT4, PSMD6, ADIPOR1, GDF9, PTGER2, CSF1R, TFRC, CD81, IL1R2, CD3G, CMTM3, PLXNB1, GLP1R, IFI30, IL1R1, PDCD1, RELB, MX1, CXCL9, FCGR3B, LTBP3, RLN2, CCL8, HSP90AA1, APOBEC3A, IL21R, GREM2, FURIN, FAS, PLSCR1, CRHR2, CD1A, RELA, ERAP2, RXFP2, HLA-DPA1, RAC1, TGFBR2, FCGR2B, CRABP2, CCR9, HSPA6, IL1RN, CD247, TRIM27, PLXNB2, LEFTY1, LTF, ESRRA, GDF11, CAT, ALB, KLRD1, ACVR2B, CCR1, HSP90AB1, MICB, ADIPOR2, CETP, TGFB2, PPIA, RAC2, CCRL2, NFYC, NEO1, GDF15, TEK, PDK1, C3, BMP1, S100A11, IL33R, RAF1, SEMA3A, LCN12, PRF1, AMH, CD79B, ENG, FLT1, TPM2, GSK3B, TNFSF8, TNFRSF4, FPR2, LMBR1, MAP3K8, TRAF3, CTSG, OXTR, TOR2A, UMODL1, ZC3HAV1, PPARG, TNF, CBL, LEP, OASL, IGL, LGR6, IL31RA, KLKB1, ENDOU, PRDX2, BPI, ITK, SEMA4G, PSMC2, INHBB, SP1, NOD1, PI3, HLA-DPB1, LGR4, BECN1, TNFRSF21, PDIA3, PLAU, HTR3B, HRAS, PAK1, UNC93B1, PLXNA2, S100A8, CMTM7, TIE1, C3AR1, PLXND1, TNFRSF14, PSMD4, ACKR3, FCER1G, PDGFA, CXCR4, FPR1, HDAC1, DHX58, TCF7L2, CCR7, PSMC6, IFIH1, JUND, LOC102724971, PSMD1, FGFR4, TNFSF13, MARCO, RORC, KLRC1, LTA, HMGB1, BACH2, PIK3R3, SHC1, CCR5, CD8A, PLXNC1, TFR2, LYN, RBP5, PF4, FGFR1, ISG20, ACTG1, EPOR, TRPC4AP, RFXAP, S100A10, ADM, PPP3CA, IL27, CXCL16, TMSB10, CCL23, GNLY, ISG15, BRAF, LOC102723407, GPR17, PRKCB, GZMB, FGF17, GNRH1, C5AR1, ESM1, NFYA, IRF7, MAPK1, HSPA1B, ICOS, ITGAV, TNFRSF10C, TNFRSF18, HLA-DRB1, C5, SLC22A17, NFATC3, PAK2, S1PR2, FYN, RARA, PGLYRP1, SHC2, SH3BP2, PF4V1, CTSS, VDR, PPARD, NEDD4, CD1E, NR3C2, FGR, XCR1, TMPRSS6, RXRA, VIPR2, UTS2B, NFATC2, IKBKB, PTK2B, SEMA4A, HSPA5, LGMN, NFKBIZ, MALT1, AIMP1, ADAR, GPI, IL2RB, KCNH2, IL27RA, ADM2, PSMC5, IL10RA, LTBP2, MIF, HLA-DMA, MSR1, CIITA, GDF7, HLA-A, KL, CR2, CYSLTR2, CDK4, ABCC4, NFYB, RORA, CD244, S1PR1, PIK3CB, STAT1, ROBO3, TNFRSF10A, CCL3L1, IL10, PSMB8, S100Z, NRAS, PRKCQ, HLA-C, RARB, AP3B1, AEN, INPP5D, XCL2, PPP4C, DAXX, TNFRSF8, PML, CSF3R, GRAP2, ACO1, LANCL1, PSMD7, CCR8, IFNAR2, VEGFA, GMFB, BMP4, KRAS, IFNG, PIK3CD, PTGDR2, PSMD2, SFTPD, IGF2, HMOX1, DEFA4, XCL1, NFATC1, PLAUR, PIK3CG, BID, OLR1, AKT1, IL23R, TNFRSF1B, FABP5, APOM, IL18, INSL3, CELA1, TAP2, SORT1, ZYX, RSAD2, TGFA, TNFSF10, TNFSF13B, PRLR, JAG1, CCR10, IL15, NOD2, EGF, VIM, HLA-B, CCL2, PSMD13, BPHL, RABEP1, SEMG1, PDGFB, IDO1, GHRL, CD1D, PTX3, HLA-DOA, ACKR2, VAV3, LILRB3, CSF1, CD70, CD14, MCHR1, SLC29A3, IL11RA, HLA-DQB1, FGFRL1, BMP8B, KIR3DL1, FASLG, CXCL1, NFATC4, SEMA6A, ISG20L2, CACYBP, TYMP, CXCL5, HGF, AGRP, CLEC11A, PIK3R1, NCK2, IL17D, TRIM5, NRG1, CDH1, FLT3LG, CSF2RB, ADRM1, LCN10, TNFAIP3, SEMA4F, NRP2, RFXANK, SKIC2, IL6, EED, IL12RB2, RNASEL, CCR3, SLC40A1, RLN1, HLA-G, TG, PLCG1, F2R, SCGB3A1, S100A9, TANK, SH2D1B, HLA-DRA, TRIM22, EDN1, CD320, TNFRSF10B, BMPR1A, LYZ, SYTL1, CCR4, CTSL, AHNAK, SEMA7A, HLA-E, DUOX1, TAP1, TNFRSF11A, PRTN3, CD1B, LCN2, NFAT5, KLRC2, NR1D2, HBEGF, IL7, GFAP, KLRK1, CTLA4, TYK2, SOS2, JAK1, CD209, IFNLR1, HSPA4, CKLF, TGFB3, CCL4, COLEC12, SECTM1, IL6ST, FGF11, NR4A2, ACVRL1, CX3CR1, KLRC3, CTSB, CXCL6, DEFA3, VIPR1, TAPBPL, JUN, MAPT, C8G, PSME1, ORM1, CREB1, NODAL, MAP3K14, TNFRSF1A, AQP9, ANGPT1, NR1I2, TXK, PLXNA4, NR1H2, FLT3, SLC11A1, AGER, CMKLR1, APOBEC3C, TNFSF14, ZC3HAV1L, CARD11, PTGFR, MR1, IL18RAP, CALCRL, CLDN4, CYLD, THRB, ADRB2, LRP1, NLRX1, BMP8A, ECD, ADRB1, NFKBIE, CD3E, IL12RB1, PLXNA1, MUC4, IL24, CMTM5, CLCF1, CD28, OAS1, IRF5, GH1, PSMC3, EREG, ZAP70, RNASE3, NR2C2, IL4, EDN3, SEMA3C, IL17RA, IL23A, TAPBP, CD8B, CHIT1, MAPK14, CCL4L2, PRDX1, ORM2, NCK1, S100P, MAP2K2, BST2, VAV1, MASP2

Column: 41598_2025_21754_MOESM3_ESM.xlsx-Table_S5-Tables_S5_eQTLs-GWAS_Validation_Results_eQTLs_SMR_Analysis_by_GCST90043624_Cohort
Genes (770): CD3D, TGFB3, COLEC12, S1PR1, APOBEC3F, CSF1R, IL4, SLC29A3, CD40, SORT1, CD48, HSPA1L, CCL2, NFKBIE, RORC, CMTM2, HLA-DMB, AKT2, PIK3CD, CCR10, RELA, CHGB, CXCR6, DCK, FAM3B, HFE, TNF, IL17RE, PSMD4, CTSL, SOD1, CD244, CTSS, XCL2, ELANE, VIPR2, MALT1, RFXAP, LTF, MANF, JAG1, TNFRSF18, NOS2, PROC, PTH2R, FCGR2B, CD1B, F2R, CD72, THBS1, S100A6, PLXND1, MARCO, NFATC2, MC1R, FGF2, LMBR1, CD81, CDK4, FABP3, DAXX, ERAP2, PSMD7, TGFBR3, SOS1, PIK3CG, NFATC1, CD209, TAPBP, HLA-DRB5, CMTM1, CELA1, HDGF, SH3BP2, APOBEC3G, S100P, TLR2, CSF3R, FPR2, GNLY, LCN8, RBP7, PIK3R1, CD70, TOR2A, CTSG, NR2F6, LTBP4, LGR4, ADRB1, NR1D1, AGRP, CSF2RB, APOBEC3H, LTB, FGFR4, BACH2, EREG, HSP90AA1, RARB, TK2, IL18, TNFRSF4, APOBEC3C, IL10RB, SLC40A1, BMP4, RSAD2, TNFSF14, AEN, CCR6, TFR2, PIK3CA, SKIC2, MAPT, AKT1, CRLF3, UBXN1, MX2, SYK, EPOR, NR1H2, GZMB, ACKR3, MICA, PF4, GNRH1, RORA, IL12RB1, CD79B, GDF11, PGLYRP2, APOD, PSMD2, JUN, PTAFR, NFYC, NENF, KLKB1, IL27, PPARD, RNASE3, CANX, KIR2DS4, IGF2R, SEMA4A, VDR, HLA-E, ISG20L2, TNFRSF13B, RBP5, CR2, AGER, IL1R2, CD4, NEDD4, CMTM4, C5AR1, CMTM7, TAPBPL, CCL25, TPM2, ZYX, PTGDR, CYLD, PIK3R3, CHP1, HLA-C, HSPA5, IFITM1, KRAS, PTGER2, GIPR, C3AR1, HLA-DRA, PRF1, ITK, ISG20, NLRX1, RLN1, NR1D2, LCP2, NFKBIZ, FYN, LILRB3, ADIPOR2, B2M, ISG15, PTGDS, RXRA, CMTM8, IL15, MPL, RAF1, PSMD8, TAP2, SLC11A1, TNFRSF19, CALCRL, UNC93B1, IL24, OLR1, FLT3LG, IL16, NR6A1, XCR1, IL6ST, HLA-DRB1, PTGS2, AKT3, PGF, NCK1, KLRC1, IL32, IKBKB, TEC, HLA-DQB1, IL34, PPARG, PLCG1, LGMN, NOD2, ORM2, KIR2DL1, CXCL10, PRKCQ, CD1A, ILK, PRLR, PTX3, ACVR1B, CD3E, CDH1, NFATC4, TNFSF13, IL17RA, TNFRSF17, BST2, CD22, NR1H3, GPI, C8G, HCST, CD320, CRABP2, TNFSF8, FGF17, TNFRSF10C, NOD1, LYZ, FLT3, JAK1, INSL3, IL6, LTBP2, SOCS1, LCN10, IL4R, BMP8B, MPO, FGR, CMTM5, BCL10, IFNG, IL17RB, CXCR4, NODAL, CIITA, NR1I2, FCER1G, HSPA6, FCGRT, CRIM1, SEMA3C, VEGFB, ACVR1C, PPIA, CXCR2, NFKBIA, ORM1, TNFRSF13C, HSPA4, FLT1, IL20RB, RIGI, KIR3DL2, FCGR3B, PIK3R5, IL27RA, ABCC4, IL1RAP, SRC, TAP1, CXCR1, TLR3, INSR, S100Z, IFI30, GDF15, PDGFC, PRKCA, PDF, NFYB, BMP6, BMPR2, GRN, GRB2, CCR4, S100A12, S100A9, NRP1, MAVS, TCF7L2, PLXNA2, CD28, SBDS, S100A13, CCR8, RETN, CD1C, PSMD5, ITGB2, TSHR, RASGRP1, PSMC3, NFKB1, IL7R, GDF7, LYN, ANGPTL6, S1PR2, IL6R, TXK, PLXNB2, NR2C2, ULBP2, UBR1, SEMA6A, CXCL1, RELB, PLXNB1, PPP3CC, CMKLR1, DES, UMODL1, BPI, BMPR1A, NR2C1, CDC42, MAP3K8, KL, CXCR5, LEP, OSGIN1, IRF5, CMTM6, LTBR, ESM1, ZAP70, GDF9, IGF2, IREB2, OXTR, UTS2B, GMFB, IL1B, TGFBR1, PLCG2, RXFP2, MSR1, IL10RA, CD1E, RABEP1, PDGFA, HMGB1, ROBO3, CHIT1, PTK2, PDK1, SEMA4D, FABP6, HLA-DMA, PRDX1, IL11RA, TNFRSF10D, TNFSF4, TNFRSF14, NPPA, SFTPD, C3, ANGPT1, MAPK3, IL17D, PPP3CA, LRP1, CHUK, CAT, NFATC3, HBEGF, THRB, ADM2, OPRL1, TANK, PAK2, CARD11, PAK1, LRSAM1, FURIN, CSRP1, CMTM3, HLA-DPA1, PSMC5, GRAP2, VIM, CTLA4, TYK2, AIMP1, CCR1, BMP1, PSMD6, LMBR1L, TNFAIP3, CSF1, CD1D, HSPA1B, GBP2, DDX17, FAM3D, S100A3, SDC2, LGR6, TRIM22, IFNAR2, WFIKKN1, ZC3HAV1, IL23R, IFIH1, CREB1, SEMG1, SEMA5A, MR1, NCK2, PDGFD, TNFSF10, CETP, CD247, LEPR, RLN2, NR1I3, BID, MUC4, MAP2K1, CLCF1, PSMC2, MASP2, DUOX1, HLA-DQA1, INPP5D, STAT3, VCAM1, RNASEL, IRF3, PPARA, CTSB, ENG, MX1, JUND, PTPRC, KLRC4, PSMD11, CBL, PTPN11, BIRC5, ADIPOR1, TNFRSF9, FLT4, TNFRSF10B, AMH, STAT1, CXCL6, SDC4, CCR9, TRPC4AP, HLA-DOA, ACKR2, ADM, HSP90AB1, BRAF, TGFBR2, RARG, TFRC, CCR5, C5, SHC1, CACYBP, PSME1, PSMD3, VEGFA, GHRL, TRIM5, SEMA4G, IL2RA, IL21R, LTB4R, NFYA, ICAM2, IRF1, PLXNA1, IFNL1, MAPK14, VIPR1, ANGPT4, IRF7, TMPRSS6, HRAS, IL12RB2, HCK, MICB, PIK3CB, IL18R1, NCR3, JAK2, JAG2, PSMD1, TGFB2, NEO1, SP1, IFNGR1, BCL3, IL1R1, NR4A2, PDIA3, TNFRSF25, LCNL1, APOBEC3A, PTGER4, TRAF3, PLXNC1, PPP4C, SEMA4F, TRIM27, POMC, KCNH2, IGF1R, CLDN4, CTSE, IFNGR2, LEFTY1, LTB4R2, XCL1, TGFA, GSK3B, SYTL1, CCL28, VAV1, NR3C2, ANXA6, THRA, ICAM1, S100A10, SDC3, ESR2, SEMA3A, CKLF, IL33R, PGLYRP1, PLAU, OASL, RAC1, HLA-G, PDCD1, NUDT6, ARRB1, KLRC3, GPER1, OAS1, KLRK1, BMP8A, IL1RN, UTS2, MAPK8, SEMA6C, HLA-DQA2, CCR3, DEFA4, SLPI, NRP2, CX3CR1, MAP2K2, ESR1, S100A8, TNFRSF21, HLA-F, ADRB2, ADRM1, HGF, FGF9, BECN1, HLA-B, PRKCB, HSPA8, FGFRL1, S100A1, S100B, PLXNA4, PLTP, IFNLR1, IFNAR1, IL23A, OGFR, CASP3, LANCL1, CBLB, SLC22A17, NGFR, HMOX1, HLA-A, SHC2, IL7, PSMC6, NCR1, EDN3, GPR17, F2RL1, ICOS, SEMA4B, CLEC11A, APOM, FGFR1, KIR2DL3, TNFRSF11A, TBK1, IL2RB, A2M, LEAP2, RASGRP3, PLSCR1, PSMD13, VAV2, TNFRSF10A, HDAC1, CXCL9, S100A11, PSMB8, PML, PTGDR2, CXCL16, TXLNA, FGFR2, ACO1, ROBO1, BMP2, NAMPT, CYSLTR2, ESRRA, AHNAK, ITGAL, AP3B1, IL17RC, EIF2AK2, SOS2, PROK2, ENDOU, TNFSF12, IL18RAP, ACVR2B, GLP1R, CCRL2, CD8B, TNFRSF1A, SEMA7A, MCHR1, TIE1, NRG1, KIR3DL1, CD86, TNFRSF8, PAK4, TG, FCGR3A, TNFSF13B, TYROBP, NMB, TYMP, MAPK1, NRAS, HTR3B, PRTN3, FAS, FABP5, NFAT5, SPP1, PF4V1, MMP9, LTBP3, CRHR2, ZC3HAV1L, NR3C1, TEK, ECD, ACVR2A, ITGAV, FPR1, EDN1, GH1, DHX58, PLAUR, RNASE2, IL10, KLRC2, TLR1, PTK2B, KLRD1, PPP3R1, GNAI1, TNFRSF1B, IL12A, CSK, GMFG, HTR3A, EED, MIF, TMSB10, DEFA3, CD8A, PI3, NDRG1, SH2D1B, PRDX2, RARA, ACTG1, TLR4, CD14, SECTM1, IL31RA, BPHL, CCR7, FAM3C, LCN2, FOS, MAP3K14, SEMA6B, ERAP1, RFX5, PTGFR, AQP9, HLA-DOB, RFXANK, RAC2, INHBB, IDO1, CD3G, HLA-DPB1, ADAR, LTA, SCGB3A1, PDGFB, GREM2, FGF11, KIR2DL4, CXCL5, FASLG, GFAP, VAV3, PROCR, ACVRL1, CCL8, ALB, EGF, IL15RA

Column: 41598_2025_21754_MOESM3_ESM.xlsx-Table_S5-Unnamed_2
Genes (785): GLP1R, VAV1, TRIM27, GPER1, TNF, ACVR1C, CCL4L1, CSRP1, FAM3D, RBP7, CD1E, RAF1, C3AR1, LILRB3, BMP6, LYZ, PLXNA2, THRB, GPR17, FGF2, PRF1, CCL2, MAPK8, TOR2A, PLXND1, FAM3C, RARG, KL, PSME1, MX1, HLA-E, KLRC3, NCR3, COLEC12, TNFSF10, JAG1, PTPN11, LTA, LOC102724971, IFNAR2, BCL3, RARA, UTS2B, MR1, IGF2R, MPL, CMTM6, LTBP4, VAV3, BMP8A, NRP1, ORM1, UTS2, XCR1, CD8A, CTSS, HLA-DRA, AKT2, CD86, NGFR, TNFRSF1A, ICOS, NRG1, PIK3CG, SOS1, VCAM1, ESR2, GDF11, MIF, LCP2, LEFTY1, HSP90AA1, FPR2, MUC4, IL7, HMOX1, SH2D1B, EGF, CBLB, CD3E, IL18, NR3C1, CD48, GNLY, IL21R, OASL, CYSLTR2, UBR1, IL34, SEMA6C, PGLYRP1, MC1R, PLAUR, GZMB, FABP5, F2R, PAK6, PSMD3, NR3C2, S100A6, CCL28, ACKR3, NRP2, TNFRSF8, NCR1, BMP8B, RXRA, NR1I2, CD1B, TAPBPL, PSMD11, IL17RA, PTX3, IFNAR1, CCR3, RFX5, TGFBR2, CMTM5, TRAF3, FPR1, FOS, HLA-DQA1, MCHR1, IL23A, AP3B1, FGF9, PSMC3, ADM2, ADRB1, TLR3, JUN, TXLNA, MAP3K8, ACTG1, ROBO1, PLXNB2, IL4, THRA, TAP2, ISG20, CTLA4, CD244, BMP1, KLRC4, CHUK, TNFRSF17, KIR3DL1, CCR5, GDF9, HSPA5, IFIH1, MALT1, CRHR2, CMTM4, CCL5, BIRC5, FGF11, CXCL9, IL23R, PSMD7, S100A12, HDGF, VIM, TANK, IL6, LCNL1, VEGFA, IL1B, A2M, CXCL5, NR6A1, HRAS, FYN, EED, CCR8, CMTM8, CCL25, SOCS1, MARCO, ACVR2B, NFATC3, OGFR, TGFBR3, F2RL1, APOBEC3G, MAPK1, GREM2, PLXNB1, NDRG1, HLA-DOA, DCK, RSAD2, CMTM1, IDO1, PTGER2, PSMD6, TNFRSF14, RASGRP3, CCL3, ISG20L2, CHIT1, NFATC1, HTR3B, NFATC2, PIK3CD, MPO, NEDD4, APOBEC3H, CYLD, NLRX1, RNASE2, NFKBIZ, SEMA6A, CAT, C5, CXCR1, LGMN, ROBO3, PLXNA4, NR2C2, BRAF, SEMA4A, HLA-DOB, AIMP1, ADM, TAP1, CD209, TLR1, IFNGR1, RFXANK, HGF, ADIPOR2, DHX58, NR2F6, CDC42, TNFRSF10D, IL11RA, S100Z, PPP4C, IL1RN, SKIC2, PSMD1, UMODL1, LCN10, CCRL2, TK2, IL18RAP, S100A1, CD40, SDC4, ELANE, CXCR2, NMB, SLC11A1, BID, PDK1, TIE1, APOBEC3F, KLRD1, NCOR2, CASP3, ITGAL, TYMP, IL10RA, CXCL10, CTSB, SECTM1, NR1H3, TEK, LEAP2, S100A11, FAS, CXCR6, GMFB, AGRP, ACVRL1, GIPR, PTGS2, BST2, PRKCA, AQP9, NFYA, FGFRL1, IL2RB, S100A8, SBDS, NR4A2, PSMC6, EDN1, EDN3, SOD1, FGFR2, FCGR2B, CCR1, CD1D, NUDT6, GBP2, CX3CR1, PDGFD, CD1A, PRDX2, FGFR4, AEN, CXCL6, AHNAK, RETN, PTGDS, IL32, MAP3K14, FLT3LG, IGL, CHGB, KRAS, AGER, PML, HSPA6, PTGER4, IKBKE, GMFG, CMTM2, KIR2DS4, PPARA, TNFRSF11A, HSP90AB1, BECN1, TRIM22, PSMD2, JAK1, CREB1, IL33R, SEMG1, ANGPTL6, HLA-DRB1, TXK, RFXAP, NPPA, APOBEC3A, PDIA3, IL10, TNFSF12, PDGFC, PIK3CB, RELB, IL20RB, PTH2R, SDC3, FCGRT, PTK2B, ILK, IL10RB, IFNLR1, FABP6, OPRL1, CCR9, CLDN4, CSF1R, LTF, DES, BMPR1A, HLA-DRB5, SEMA4F, GDF15, OLR1, ESRRA, MICA, IL1R1, MAVS, KIR2DL1, HTR3A, VIPR2, PAK4, DAXX, KCNH2, ACKR2, CD28, PDGFB, S100B, CCL8, GNRH1, ICAM2, TNFSF13, GNAI1, MAPK3, AMH, S100A3, PPARD, CDK4, KLRC2, SRC, LRSAM1, CXCR5, PLXNA1, SYK, C3, SEMA7A, KIR2DL4, IL18R1, SP1, PROCR, ICAM1, PSMC2, IL27RA, CD79B, LTBP3, TNFSF13B, NFKBIE, TPM2, IL7R, HLA-DQA2, CRIM1, IKBKB, SPP1, NCK2, SDC2, TCF7L2, RELA, UBXN1, CR2, RLN1, STAT1, NAMPT, PGF, PDCD1, ITGB2, RARB, LCN8, NR1D1, IFI30, CRLF3, IL17RE, PRKCB, PSMD4, PSMC5, GDF7, HCK, GHRL, SH3BP2, IRF7, INSL3, CCL4L2, SORT1, JUND, SEMA5A, IRF1, NCK1, POMC, MSR1, STAT3, NOD1, CCR4, MMP9, CD4, ESR1, CMTM3, CACYBP, PPP3CA, ACO1, VDR, PRTN3, AKT1, IL1R2, SHC2, GPI, BPHL, TGFA, PIK3R5, CD3D, S100P, IGF1R, RIGI, CD8B, ENG, SEMA3C, PSMD13, IL17RB, LMBR1L, TYK2, PIK3R3, FGFR1, MASP2, HCST, CD81, MX2, FLT1, LCN2, PPP3CC, HSPA4, PF4V1, TLR4, TNFRSF13B, TGFB3, PDF, TYROBP, CSK, CLEC11A, PI3, NFAT5, HLA-DMA, NR1D2, GH1, RNASE3, CXCL1, SLC22A17, TSHR, PLXNC1, NFYC, LTB, CCR6, IL12A, OSGIN1, NOD2, CDH1, DUOX1, ADRM1, IRF3, PSMB8, CD72, SLPI, FASLG, ALB, LTB4R, SLC29A3, CETP, FAM3B, LTB4R2, APOBEC3C, IL31RA, TNFRSF18, CD3G, TNFSF14, VEGFB, TRIM5, PPP3R1, ENDOU, HFE, SEMA4G, IL17D, C5AR1, KLKB1, NFKB1, S1PR1, TNFRSF13C, UNC93B1, IL2RA, MAP2K2, CKLF, PGLYRP2, RAC1, PTAFR, FGF17, IFNG, HLA-DMB, TNFRSF10B, CALCRL, CLCF1, PLAU, TG, EPOR, PPIA, ITGAV, ERAP1, PPARG, HLA-C, PIK3CA, WFIKKN1, TFR2, CD22, FCGR3A, PTK2, IL12RB1, PTGDR, LRP1, TLR2, TNFSF4, EIF2AK2, IL12RB2, RAC2, ZAP70, KIR2DL3, GFAP, TGFBR1, THBS1, PTGFR, DDX17, PLSCR1, CMTM7, PRDX1, RABEP1, ISG15, IL6ST, BMPR2, PTGDR2, S100A9, PIK3R1, CD1C, NENF, FCER1G, IL6R, SEMA4B, IRF5, S1PR2, NFYB, RLN2, ABCC4, CHP1, HMGB1, LMBR1, TNFRSF25, HLA-B, TNFRSF1B, CD247, RXFP2, CCL23, TNFRSF10A, LEPR, OXTR, ADRB2, GRAP2, FCGR3B, PSMD5, SLC40A1, AKT3, PRKCQ, PROC, MAPK14, INPP5D, ACVR1B, NFATC4, TNFAIP3, TNFRSF19, LGR6, APOD, PDGFA, ADIPOR1, CD14, ARRB1, PROK2, TNFRSF9, ECD, IL15, CD70, HBEGF, MAPT, IL17RC, GRN, TNFSF8, TGFB2, NODAL, CSF2RB, B2M, PAK2, ADAR, SEMA4D, GSK3B, CTSE, APOM, TAPBP, DEFA4, BMP4, CMKLR1, SCGB3A1, C8G, HLA-F, OAS1, RBP5, CELA1, KLRC1, CTSG, TNFRSF10C, TRPC4AP, CBL, IL15RA, HSPA1B, CRABP2, CD320, ANGPT4, LANCL1, NR1I3, VIPR1, CTSL, XCL1, TBK1, SEMA3A, MAP2K1, TMSB10, INSR, IFNGR2, NR2C1, PF4, VAV2, CCL3L3, NR1H2, TNFRSF21, PRLR, PLCG2, NFKBIA, CIITA, CSF1, NEO1, PAK1, S100A13, XCL2, IL1RAP, IFNL1, HLA-A, SFTPD, FABP3, HLA-G, HLA-DPA1, IGF2, CCR7, DEFA3, JAK2, SYTL1, RORA, CANX, FLT4, HLA-DQB1, IL24, ULBP2, TEC, PLCG1, TNFRSF4, HSPA1L, ZC3HAV1, CSF3R, BCL10, ERAP2, LTBR, KLRK1, KIR3DL2, EREG, GDF10, CCL3L1, LOC102723407, IREB2, ANXA6, INHBB, ITK, FGR, S100A10, RNASEL, CARD11, ACVR2A, NRAS, TFRC, CXCR4, SOS2, MICB, PTPRC, IFITM1, MANF, CXCL16, FLT3, CCL4, LGR4, HDAC1, ZYX, IL16, BMP2, LTBP2, HLA-DPB1, BPI, RASGRP1, FURIN, LYN, LEP, ANGPT1, PSMD8, SHC1, CCR10, SEMA6B, GRB2, RORC, NOS2, TMPRSS6, PLTP, IL4R, ESM1, IL27, BACH2, HSPA8, ZC3HAV1L, ORM2, JAG2

Column: 41598_2025_21754_MOESM3_ESM.xlsx-Table_S7-Tables_S7_FINNGEN_R10_E4_GRAVES_STRICT_Cohort_pQTLs-GWAS_SMR_Analysis_Results; 41598_2025_21754_MOESM3_ESM.xlsx-Table_S9-Tables_S9_pQTLs-GWAS_Validation_Results_pQTLs_SMR_Analysis_by_FINNGEN_R10_E4_GRAVES_OPHT_STRICT_Cohort
Genes (353): SEMA6B, STAT3, LHB, TNFRSF6B, IRF3, S100A6, HTN3, SEMA3C, SECTM1, VTN, SLIT2, CCL18, LYZ, PAK4, TNC, S100A14, PDGFRA, CSF1R, GRN, LGMN, PIK3CA, MMP12, IL7R, VEGFA, KNG1, HGF, FGR, CCL23, KL, C8G, IGF2R, SLPI, GDF15, CCL14, SHC1, FAM3D, IL15RA, MAPK3, FYN, TNFSF13B, DEFB1, FGFRL1, MLN, CCL15, PTN, SEMA6A, MANF, KDR, PDGFD, CBL, CALCB, SAA1, PCSK2, KLKB1, ROBO2, PDK1, IL27, TNFRSF1A, OGN, DHX58, SEMA3G, FCGR3B, PGLYRP2, CHGA, NFKB1, CD48, TIE1, CHGB, PLA2G2A, PDGFC, PLXNB2, NRP2, CACYBP, CTF1, C3, C5, IL6R, CRABP2, MMP9, LECT2, NTF3, TK2, GNLY, BDNF, CTSS, FGA, BID, GREM1, ARRB1, KIR2DL4, ERAP2, GBP2, GMFG, TEK, INHBB, MBL2, CGB8, CRLF1, RNASE3, IL18RAP, PRTN3, S100A2, SEMA7A, IFNLR1, PDGFRL, GALP, S100A7, RNASE2, CDNF, MX1, IL22, CXCL3, DEFB104A, FAM3B, FLT4, GNRH2, INHBA, SEMA5A, SPINK5, LGR5, BCL10, IL17RD, CD244, IL17B, BPHL, TNFRSF1B, GHR, CTSB, ESM1, S100A11, INHBC, CD8A, CCL17, APOBEC3G, IL27RA, CX3CL1, CLEC11A, TNFRSF11B, PLXNA4, IL12RB1, MET, LANCL1, INSL5, TNFSF12, EPO, TNFRSF21, CHIT1, LEPR, PLXNC1, ANGPTL4, DEFB104B, ENG, PF4, SEMA4D, OBP2B, SYK, CCL21, APOH, PRDX1, AGRP, TNFSF8, GDF7, PIK3CG, BPIFB1, CAMP, S100A16, LEFTY2, FCN2, RBP7, AZGP1, DEFB4B, ICAM1, NMB, PCSK1, LTB, CCL7, SH3BP2, TNFRSF19, PLAU, GZMB, REG1A, CCL22, ENDOU, ROBO1, ZYX, PSME2, IL10RB, GRAP2, IL20RA, COLEC12, NPPA, RETN, WFIKKN1, A2M, PLTP, OXT, MDK, TNFRSF17, IL12B, FCGR2B, COLEC10, IL36R, FGFR3, SPP1, IL1R1, LCN1, CR2, OSMR, NCR3, LYN, IL1R2, ADIPOQ, IL5RA, CNTFR, IL16, CST4, PLAUR, CCL3, ELANE, KIR2DL3, ADM2, TEC, VEGFC, ANGPTL3, AGT, TNFAIP3, AGER, FAS, NEO1, HLA-DQA2, CCL4L2, PI3, FGF2, PPP3CA, IL1RAP, MIA, CXCL11, RBP5, SAA2, NRP1, NPPB, SBDS, PLXNA1, MICB, IL11RA, DLL4, IL9, MICA, REG3G, PENK, HSPA1A, NCR1, PRKCA, CSF2RB, ANGPTL1, TAC1, CRP, RBP4, MASP1, EGF, CRIPTO, PGLYRP3, LBP, PLCG1, PROK2, CCL5, EBI3, HRG, XCL2, SST, S100A12, PDGFRB, STC1, CCL25, CD209, CXCL10, CGB5, CD72, IL33R, TNFSF14, BPIFA2, PTHLH, PLXND1, DKK1, CGB7, APOM, PLCG2, LTF, CAT, IL6ST, CXCL2, HMOX1, ACVRL1, OAS1, DEFA5, IFNAR1, SEMA4A, ARG2, CCL11, TLR3, MAPK8, CXCL5, IL2RA, CASP3, RIGI, PTGDS, DEFB4A, CCL8, SEMA3E, BPI, ANGPT1, SFTPD, CXCL6, PF4V1, BTC, LEAP2, MPO, ERAP1, FGF9, CXCL16, MPL, LGR4, HSPA1L, MIF, VAV1, TAPBP, FCGR3A, IL18R1, CCL16, TAPBPL, PGLYRP1, IL17RA, TGFBR3, IL1RN, PROC, LIFR, FGFR1, RBP1, CCL4L1, CXCL1, IL2RB, MAP2K1, HDGF, BMP1, CSRP1, ISG15, SCGB3A1, SERPINA3, IL22RA2, CXCL12, CD14, FABP2, VIM

Column: 41598_2025_21754_MOESM3_ESM.xlsx-Table_S8-Tables_S8_pQTLs-GWAS_Validation_Results_pQTLs_SMR_Analysis_by_GCST90043624_Cohort
Genes (354): IL12B, FGFRL1, CHGB, CBL, TIE1, NMB, LANCL1, DLL4, IL22, DEFB4B, INSL5, GZMB, IL12RB1, HLA-DQA2, REG1A, GRAP2, TNC, SST, TNFSF13B, LTB, KNG1, TNFSF12, ADIPOQ, WFIKKN1, CXCL16, MX1, CRP, ACVRL1, MIA, TNFRSF1B, AZGP1, MMP9, EPO, LBP, CSF2RB, TNFRSF21, IL27, FGR, SEMA4A, ANGPTL1, SEMA3G, MDK, SEMA6A, CCL8, SEMA3C, CRIPTO, CCL4L2, CCL21, SEMA6B, BPIFA2, BDNF, MANF, CDNF, VIM, IL36R, MASP1, CCL15, ARRB1, LECT2, ICAM1, OXT, ANGPTL4, CHGA, S100A2, GNRH2, PCSK2, IL18RAP, TGFBR3, BPI, PLTP, OAS1, PROK2, TNFRSF11B, CGB8, DKK1, CCL4L1, CACYBP, DEFB1, TAC1, PRKCA, IL20RA, SHC1, CCL16, GMFG, LHB, TNFRSF6B, RNASE2, RBP7, FGFR1, BMP1, AGT, AGRP, IL5RA, LTF, PLAU, MET, COLEC12, COLEC10, FCGR3A, TNFRSF1A, S100A6, CTSB, AGER, BPIFB1, CCL5, CGB7, ELANE, CSF1R, CD48, IL1RN, FCN2, S100A11, PDGFRL, CCL11, GNLY, RBP4, BCL10, IL2RA, CTSS, S100A16, CXCL1, CXCL10, OSMR, PF4V1, GBP2, FGF9, SCGB3A1, PIK3CG, DEFB4A, HTN3, C8G, IL9, KDR, LYN, NRP2, PENK, VTN, ENDOU, SPP1, C5, NCR1, PLA2G2A, ESM1, CD72, IL2RB, CXCL3, PTHLH, CLEC11A, PDK1, NFKB1, IL16, CCL14, GHR, NPPA, GREM1, ERAP1, PCSK1, FAM3D, CR2, VEGFC, RNASE3, CCL17, PTGDS, MPO, SFTPD, ROBO1, NPPB, PLXNA1, SH3BP2, CRLF1, LYZ, FLT4, PAK4, OBP2B, SEMA4D, MPL, ENG, PDGFRA, IL27RA, SERPINA3, S100A14, PRDX1, KLKB1, ERAP2, IL11RA, TAPBP, MLN, GDF7, DEFB104A, PDGFD, CALCB, CD209, CCL3, LCN1, ZYX, SLPI, CASP3, PTN, IL1R2, APOM, FCGR2B, CCL23, CAMP, PSME2, IL6R, FAS, TNFSF8, SECTM1, KL, TLR3, PROC, IL17RD, IGF2R, CNTFR, CAT, SBDS, IL17RA, FGA, FGF2, TEK, MAP2K1, PLXNC1, LGMN, IL7R, CXCL12, TEC, CXCL2, TAPBPL, CD14, SAA1, XCL2, FGFR3, GALP, OGN, CD244, SEMA3E, HSPA1L, PLXNA4, IFNAR1, IL15RA, KIR2DL3, GDF15, ADM2, CXCL5, FYN, STAT3, HSPA1A, ARG2, TNFAIP3, MIF, CCL7, IRF3, FAM3B, S100A12, PRTN3, PGLYRP1, REG3G, HMOX1, LEFTY2, STC1, RBP1, HDGF, SAA2, S100A7, SLIT2, INHBC, DHX58, IL10RB, LEPR, PF4, NRP1, PLAUR, C3, MBL2, FCGR3B, CST4, NTF3, CSRP1, IL1R1, APOBEC3G, PPP3CA, NEO1, PLXNB2, RBP5, NCR3, APOH, GRN, SPINK5, BID, CTF1, LGR4, TNFRSF17, PDGFC, LGR5, IL1RAP, CTSE, CCL25, CCL18, BPHL, TK2, PI3, PLCG1, CXCL11, IFNLR1, PGLYRP3, IL33R, MAPK3, EBI3, MAPK8, MICB, INHBA, KIR2DL4, HRG, VAV1, SYK, FABP2, CX3CL1, CXCL6, PIK3CA, IL6ST, LEAP2, PGLYRP2, ANGPT1, CRABP2, ISG15, RETN, INHBB, DEFB104B, TNFSF14, DEFA5, IL22RA2, CGB5, IL17B, PDGFRB, A2M, CD8A, ANGPTL3, ROBO2, RIGI, CCL22, MICA, LIFR, HGF, IL18R1, CHIT1, SEMA7A, EGF, PLCG2, TNFRSF19, MMP12, SEMA5A, PLXND1, BTC, VEGFA
